Gene lists read by software from the paper's tables and supplementary files (Rummagene). Names were converted to human gene symbols, whatever the organism studied; row order is not kept.

Genes (42): FCER1G, FERMT3, ZNF80, JSRP1, HCST, RAC2, PTPN7, GPR84, ARHGAP9, LILRB3, PARVG, C1QA, TNFSF13B, CYTH4, IFNG, XCR1, IL10RA, SP140, HLA-DRA, CTLA4, DERL3, C1QB, SPI1, AIF1, WAS, BATF, IL2RG, FCGR1A, SLAMF8, TRPM2, CCL5, MYO1F, FCGR3A, CD72, HAMP, LILRB1, LILRA4, CD80, LAIR1, LILRB2, CXCL13, GNA15
Column: oncotarget-06-33191.nxml--Gene_name
Caption: expression level and stage (I + II vs III + IV) was found for **3**  Differences in Stage Distribution of Expression-Stratified PopulationsStages1 + 2HLA-DRAGPR84FCGR1BFCGR1CAIF1IL10RASP140LAIR1FCGR1ASLAMF8BATFHAMPCD72PARVGTRPM2HCSTXCR1FCGR3ALILRB1ZNF80RAC2WASCYTH4SPI1TNFSF13BMYO1FGNA15LILRA4CTLA4CCL5IFNGCXCL13FERMT3C1QAIL2RGCD80C1QBPTPN7FCER1GARHGAP9LILRB2DERL3LILRB3JSRP1

Genes (492): TATDN2, MRPS5, R3HCC1L, TRA2B, LSM14B, NOL7, ZNF207, NUDT9, INTS10, SPOP, UBE2V1, WBP1L, AREL1, UBE3A, ZNF317, UBE4A, NUP43, BAG6, HDHD2, HADHB, CHERP, CDYL, C22orf39, ARPP19, RPP14, CRKL, RBM45, OARD1, WRNIP1, VAPA, MED28, MRPL35, SNX1, FUBP3, PTBP1, ATMIN, QRICH1, HBS1L, PSMD7, IDH3B, DNAJC14, NT5C2, RBM14, PDCD7, FBXO9, STK24, PWP1, FIG4, USP19, HUS1, ASB7, IPO8, ZNHIT3, CUL2, USP30, PROSER1, MFAP1, HNRNPUL1, PRMT9, MKRN1, OSBPL9, USP7, VPS37C, CNOT10, ARHGEF18, SENP3, RAD23B, HAUS2, EIF1AD, CMTR1, YWHAE, TADA2B, TFIP11, PRDM4, MESD, TRPC4AP, KPNA1, MLH1, ZDHHC5, PRPF19, RMDN3, UBOX5, BRAP, TERF2IP, AKT2, VTI1A, FAF1, RNF8, RAB7A, NIF3L1, CTCF, BSDC1, SMURF1, WDR33, MRM2, VPS8, AK3, ZFAND3, U2AF2, DIDO1, POLR3F, N4BP1, NOL10, ATXN10, GID8, NUDT3, NCOA5, DNM1L, THUMPD3, C12orf43, SMG7, UBAP1, PICALM, ZDHHC13, VPS39, SF3A3, AIMP1, ARCN1, COG1, RNF10, PPP1R11, SAYSD1, NCBP2, DAZAP2, ECD, ELOA, UPF1, STIM1, ARMC8, RABGEF1, TLK1, TIMM21, EXOC1, PTCD3, MAP3K7, THEM4, ELAC1, NAXD, TFCP2, UBTF, FXR2, CHMP7, NDUFS2, TARDBP, NAPG, NGLY1, MAPKAPK5, PAFAH1B1, PACRGL, BECN1, NRF1, TRMO, RANBP9, OPA1, DHX36, ARAP1, UNC45A, UBE3B, CRCP, SNAP29, FAM20B, KMT5B, BAHD1, ARL14EP, BMS1, RUNDC1, MAP4K3, CCDC174, AP2B1, L3MBTL2, RABEP1, NELFCD, TRAPPC11, MTFMT, PITPNB, RNPS1, DCTN5, PRKAG1, PUM2, EIF2B5, PAPOLA, GNPNAT1, GGPS1, ANP32A, INTS9, YWHAB, BBS2, METAP1, ZSCAN5A, ZNF200, KAT7, MED24, USP47, SIRT5, CYB5B, TMEM184C, CHCHD4, TERF2, SAMD4B, TMEM127, WDR53, PPIL2, DDX1, HNRNPH2, ELF2, GTF3C2, USP4, GAK, ABCF3, RFT1, SPPL3, ARMH3, ANKRD27, PPP6R3, HSDL1, SLC25A17, CCAR2, WDR20, FBXL20, CSNK2A1, PLRG1, EPS15L1, EIF2B1, UNC50, SLBP, RALGAPB, OCIAD1, DHX30, CFAP20, LARP4B, GLYR1, TLK2, COIL, PSEN1, RTN3, FBXW2, TBP, SART3, GORASP1, MBTPS1, LRRC57, DDX52, VCP, DDX23, PTPRA, QRSL1, DCTD, CCNDBP1, YTHDF1, CNOT4, ENOX2, CUEDC1, NFYC, SS18, NCOA6, BRD7, USP10, PSME3IP1, CCDC25, CWC27, MED9, ZNF197, SNX14, GPBP1L1, DHX35, MRFAP1L1, RELA, ZFR, ZSCAN32, RAB5A, VPS52, SRSF1, GGNBP2, NUDCD3, ASB1, PPM1B, DNASE1L1, KLHL26, UBQLN1, INTS4, SCO1, OGFOD1, PCTP, DPF2, RMP64, H2AZ2, FBXO7, WBP11, NSFL1C, NAT10, CTR9, INTS14, EXOC7, DDB1, KNOP1, MVB12B, BRD10, MTNAP1, OSBPL2, SFT2D1, ATG3, RNF123, MRFAP1, PPFIA1, STARD7, MTIF2, MON1B, LYRM2, CIAO1, PRPF18, PREP, PHKB, APTX, VAPB, ELAVL1, UBE2D3, TSPAN3, STAT5B, MAPKAP1, ASB3, DDX19B, C2orf42, RNF214, PDHX, RNF4, NAIF1, ARFIP1, POLR2B, ZCCHC4, MED29, GRSF1, HMG20A, EIF2AK1, RNF26, BAP1, DNAJA2, PTPN23, VMA12, VPS33B, LSG1, ZNF576, PDCD6IP, ATL2, SPG21, UBIAD1, SIN3A, RNF167, DNAAF10, DDX47, AP3B1, DCTN2, WDR45B, MTPAP, WBP4, IRAK4, HNRNPK, URI1, PPP5C, MARK2, INTS5, CLPX, C2CD3, AP3D1, ZC3H18, ARHGAP21, EXOSC9, RAB11A, TTC19, CDK13, ARIH2, ZNF747, FYRD1, INTS12, PPP6R2, MCRS1, ZNF74, ZNF3, SF3B2, COX18, ZNF564, HNRNPA0, RSRC2, XRCC6, SMU1, UBAP2L, GSK3A, SDAD1, SMARCE1, RAB28, ASB8, COQ7, KLHL12, ZNF765, SEC24C, ADIPOR2, RTF1, PCID2, UTP3, CA5B, CTNS, ANAPC10, EMC8, ATPAF1, MTX2, ICE2, ZNF2, SRPRA, PRKRA, ZBTB4, CUL4A, TEX261, BUD13, SUDS3, FOXO1, TRIM68, RPAP1, BCL2L13, ARIH1, DDX19A, PEX7, CUL1, ZNF875, ZNF324, NAP1L4, PABIR2, RALBP1, RAB5B, FAM32A, ZC3H14, ZKSCAN5, MAP2K5, IMMT, SYS1, EIF4ENIF1, SMARCB1, HNRNPL, NMT1, ZFP64, FEM1A, CSTF1, RNF34, ADNP, MECP2, RBM23, HARS2, PSMD3, TTI2, OSBP, PPP2R5C, UVRAG, GOSR1, RTF2, TNPO2, PPHLN1, AAR2, PANK4, MTMR1, USP28, AMBRA1, LARP7, FBH1, PPP4R1, SLTM, USP39, INTS15, DELE1, GPBP1, MCPH1, DROSHA, SNAPC5, UBR3, DCAF1, GOLPH3, EDC3, NUDT15, WDR1, ALG9, CAB39, TBC1D20, TAF4, BCDIN3D, SUPV3L1, RAF1, ARFGAP2, SMAD2, NRDC, GTPBP1, NUP88, SAR1A, COG7, ZSWIM3, EIF4G2
Column: oncotarget-06-33191-s002.docx-1-Supplementary_table_3_Survival_analysis_results_for_highest_CVR_genes_group_1
Caption: t-test in the CVRrandom group (Figure 2). The full gene lists are provided in **Supplementary Tables S2**

Paper: PMC4741758
